Paper: PMC9059753
Source: Rummagene, which extracts columns of genes from supplementary tables. Genes are given as human symbols even where the study used another organism, and not in the table's order.

Column: peerj-10-13287-s002.docx-4-ATG16L1
Caption: percentages of mapping to the intron and intergenic regions between control and WAS groups (**Table S1**)  Supplementary Tables  Click here for additional data file
Genes (6): SPINK4 ATG16L1 CNNM2 TAB2 NOD2 PTBP2
